Paper: PMC10363146 (part 17 of 27)
Source: Rummagene, which extracts columns of genes from supplementary tables. Genes are given as human symbols even where the study used another organism, and not in the table's order.

Column: 41598_2023_38681_MOESM1_ESM.pdf-437-STX11
Caption: statistically significant increase of Myc in normal compared to tumour tissue (Supplementary file, Fig. **S1**)  Supplementary Information
Genes (25): BMAL2 BNIP3L C1orf198 DDI2 ENTPD1 GYPE HECW2 HK2 HOXA4 HPS3 KHDRBS1 KIF21B LAPTM5 NFE2 NFYA PDGFRB PRDM1 RBM17 RPGRIP1L RRM2 RXFP1 S1PR3 SIGLEC10 SSTR2 ZCCHC2

Column: 41598_2023_38681_MOESM1_ESM.pdf-437-SNRNP40
Caption: statistically significant increase of Myc in normal compared to tumour tissue (Supplementary file, Fig. **S1**)  Supplementary Information
Genes (26): ALS2 ARHGEF2 CCN2 CEP85L CHEK2 DSE FKBP1A FMNL1 GIMAP5 GNL1 IL13 INPP5D METTL13 ORC2 PALMD PLOD2 POLR1E PPP1R9B RASA3 RPA1 SIGLEC12 TLCD3A TTYH3 UBE2J1 VAMP3 VAV1

Column: 41598_2023_38681_MOESM1_ESM.pdf-437-RNASE4
Caption: statistically significant increase of Myc in normal compared to tumour tissue (Supplementary file, Fig. **S1**)  Supplementary Information
Genes (25): ANKRD6 C1QB CWC25 CYBB HEG1 HPCAL1 JCAD KLHL20 KSR1 LYVE1 MTHFR NBPF9 NOL3 NPHP3 NUFIP2 P2RY6 PANK2 PEA15 RAB3IL1 RCN1 RECQL RHO TLR8 XPNPEP1 ZNF438

Column: 41598_2023_38681_MOESM1_ESM.pdf-437-C14orf149
Caption: statistically significant increase of Myc in normal compared to tumour tissue (Supplementary file, Fig. **S1**)  Supplementary Information
Genes (25): ACTR2 AIF1 ARSB CRK DLX5 DZIP1L ERRFI1 FFAR3 HES1 IL1RAP KBTBD11 KLF8 NUP153 OGFRL1 PARP14 PIEZO2 PNMA2 PPP3R1 SEMA5B SMOX SOCS5 TICAM1 TMEM273 TRIM6 VCF1

Column: 41598_2023_38681_MOESM1_ESM.pdf-437-WDR35
Caption: statistically significant increase of Myc in normal compared to tumour tissue (Supplementary file, Fig. **S1**)  Supplementary Information
Genes (26): ACKR3 BCL2A1 C1QC CEP164 CNOT9 COL6A3 CSF1 ERCC3 FES FEZ1 LAMC1 LDHA NBPF14 NID1 RASAL3 RNASE6 SAMD8 SCIMP SERTAD1 SH3KBP1 SLIT3 TNFSF8 TUT4 ZC3HAV1L ZNF207 ZNHIT6

Column: 41598_2023_38681_MOESM1_ESM.pdf-437-FHOD1
Caption: statistically significant increase of Myc in normal compared to tumour tissue (Supplementary file, Fig. **S1**)  Supplementary Information
Genes (24): AP4B1 CD1D CDKN1A CSF3R DHX8 DOCK1 EDEM1 EFTUD2 FRMD4B ITPKC LHFPL2 MAP3K12 METAP2 NABP1 NBPF15 PLXNC1 PPP1R16B PTPRM RAB20 SDE2 SP140L TMEM71 TRIM34 VASH1

Column: 41598_2023_38681_MOESM1_ESM.pdf-437-CHST15
Caption: statistically significant increase of Myc in normal compared to tumour tissue (Supplementary file, Fig. **S1**)  Supplementary Information
Genes (26): BNIP2 CCR1 CD163 CEBPB CLEC2B CYP7A1 FOXP3 GEN1 HSPB8 IGSF21 IWS1 MED8 MGAT2 MSH2 PARVA PTPN18 RNF128 RPIA SH3GL1 SPIDR SQOR SYNJ2 TBCCD1 TMEM200A TTYH2 UIMC1

Column: 41598_2023_38681_MOESM1_ESM.pdf-437-PDGFB
Caption: statistically significant increase of Myc in normal compared to tumour tissue (Supplementary file, Fig. **S1**)  Supplementary Information
Genes (26): ACSM4 AMDHD1 APBB1IP C3AR1 CD93 CDC27 COL4A1 DAPP1 DUSP11 EBI3 ENPEP FKBP10 GRAP2 KLF2 LDHAL6B LZTS1 NUP62 PDLIM3 RAP2A RNF145 RPGR SEC14L1 SLFN5 TMEM218 TULP3 UGCG

Column: 41598_2023_38681_MOESM1_ESM.pdf-437-RASSF5
Caption: statistically significant increase of Myc in normal compared to tumour tissue (Supplementary file, Fig. **S1**)  Supplementary Information
Genes (26): ARHGAP10 BIRC3 CD300LB CLIC2 CSDE1 DCHS1 DIP2B ECD FUBP1 GAB3 INPP5B INTS6L KCNE4 LRRFIP1 MS4A1 MYO1F MYOCD NEK6 PML POLR1B RCSD1 SOD2 SP3 STING1 TIPE1 VCAM1

Column: 41598_2023_38681_MOESM1_ESM.pdf-438-BRE
Caption: statistically significant increase of Myc in normal compared to tumour tissue (Supplementary file, Fig. **S1**)  Supplementary Information
Genes (25): ALPK2 CD80 CSRNP1 CSRNP2 EVI2B FBLIM1 FRMD4A GEMIN5 HACE1 KPNA2 LMNB1 MAP7D3 MDM2 MPP3 NLRP1 PHACTR4 PHKA2 PIP4K2B PLSCR1 RHBDF2 RNF2 SH3GLB1 SNRNP200 WDR46 ZNF395

Column: 41598_2023_38681_MOESM1_ESM.pdf-438-CACNA2D4
Caption: statistically significant increase of Myc in normal compared to tumour tissue (Supplementary file, Fig. **S1**)  Supplementary Information
Genes (25): ANTXR1 BCL10 CCDC88C CDC5L CDH2 DCDC1 GLIS3 HEPH HEYL IKZF1 IL10RA LDLRAD4 NEDD4 NOP56 PAPOLG PIK3C2B PNO1 RABGAP1L RASIP1 SFT2D2 SSRP1 TDG TESK2 TPCN2 VRK2

Column: 41598_2023_38681_MOESM1_ESM.pdf-438-RNFT1
Caption: statistically significant increase of Myc in normal compared to tumour tissue (Supplementary file, Fig. **S1**)  Supplementary Information
Genes (26): ABHD12B ADARB1 AFAP1L2 CD28 COL15A1 COL5A2 DAPK1 FCMR FGD6 GMFG HLA-DMA HVCN1 KERA LIG3 MAP3K8 NFKB1 PAK2 PCDHB3 PIK3R5 RNF125 RNF149 SERPINE1 SLCO3A1 TGFB3 USP48 VEGFA

Column: 41598_2023_38681_MOESM1_ESM.pdf-438-CEP110
Caption: statistically significant increase of Myc in normal compared to tumour tissue (Supplementary file, Fig. **S1**)  Supplementary Information
Genes (24): ANKRD40 CYFIP1 CYTH4 DOK1 DUSP22 GAL3ST4 GGTA1 GPR141 HPS5 INF2 LMLN MAPK14 MICAL2 NEDD9 PRIMA1 PRKD3 RAB23 RAC2 RBM15 SLC5A4 TGFA TXLNG WAS WSB1

Column: 41598_2023_38681_MOESM1_ESM.pdf-438-EPHA3
Caption: statistically significant increase of Myc in normal compared to tumour tissue (Supplementary file, Fig. **S1**)  Supplementary Information
Genes (24): ARHGAP25 C1orf162 CCL4 CDKN2C CFAP96 CMKLR1 COPA DDX42 ELOVL5 FMO3 IKBIP IL18R1 IL6ST JAML MAP3K13 MTRR NTF3 PMS1 RND1 SETDB1 TRIM14 TSLIG2 WARS1 XIRP1

Column: 41598_2023_38681_MOESM1_ESM.pdf-438-RRM2
Caption: statistically significant increase of Myc in normal compared to tumour tissue (Supplementary file, Fig. **S1**)  Supplementary Information
Genes (26): ACAP1 ALPL ASCC1 ATXN1 CTNNB1 DHX33 ENPP3 FCGR1A FERMT3 FN1 GIMAP4 IFITM1 KCNA6 MNMIP1 MSR1 PARD3 PER1 PKD1L1 PMEPA1 PSMB2 RNF112 SLC7A5 SRSF2 STX4 SYNPO2 YTHDF2

Column: 41598_2023_38681_MOESM1_ESM.pdf-438-GBGT1
Caption: statistically significant increase of Myc in normal compared to tumour tissue (Supplementary file, Fig. **S1**)  Supplementary Information
Genes (25): C1QA CDC42SE1 CELSR1 CKLF DYRK2 ENG FOXL1 GNG2 HELZ LTA4H MCEMP1 MCM6 MT1B MTCL1 NCBP3 PIK3CG PLSCR4 PSTPIP2 SLC41A1 SPAST SPRY2 SYNE1 TAMALIN TMEM26 ZNF143

Column: 41598_2023_38681_MOESM1_ESM.pdf-438-GGCX
Caption: statistically significant increase of Myc in normal compared to tumour tissue (Supplementary file, Fig. **S1**)  Supplementary Information
Genes (24): ABI3 AHDC1 ALDH9A1 ARHGAP15 C1QTNF6 CEP68 CHML DDB2 FRRS1 GCLM GPR132 HNRNPH3 IFITM3 MTF2 NAIP P2RX7 PCDH12 PEX13 PLCG1 PLIN3 RRAGA SHMT2 SLA ZNF641

Column: 41598_2023_38681_MOESM1_ESM.pdf-438-FCAR
Caption: statistically significant increase of Myc in normal compared to tumour tissue (Supplementary file, Fig. **S1**)  Supplementary Information
Genes (26): ADGRA2 ADORA2A ANGPTL4 AP3S1 DESI2 FBXO45 FCER1G IFI44 IL18BP KBTBD2 NOL9 OASL PIK3CD RHOJ RNF122 RPL23A S100A16 SHANK3 STX2 SYT11 TAL1 TFE3 THUMPD2 TLN1 TNFAIP8 ZNF487

Column: 41598_2023_38681_MOESM1_ESM.pdf-438-CD6
Caption: statistically significant increase of Myc in normal compared to tumour tissue (Supplementary file, Fig. **S1**)  Supplementary Information
Genes (25): CALHM2 CCDC18 ERG GJC1 HDAC3 IL21R ITGAM LAMA4 LAMC3 MARVELD1 MOV10 NFATC3 PEAR1 PLAGL1 PPM1F PXDN RNF115 SELPLG SERBP1 SLC39A10 SLFN12 SRSF3 STKLD1 TNFRSF8 TSPAN18

Column: 41598_2023_38681_MOESM1_ESM.pdf-438-APLNR
Caption: statistically significant increase of Myc in normal compared to tumour tissue (Supplementary file, Fig. **S1**)  Supplementary Information
Genes (26): ANKZF1 BATF3 CLSTN3 CNR2 CREG1 GNA15 HILPDA HLA-DRA IL10RB JAK3 KCNJ5 MFGE8 MICAL3 MIDN MSTO1 NID2 NOTCH3 OR5V1 PFKP PHC1 PRUNE2 SLAMF1 SLAMF8 SLC39A1 STEAP1 ZNF25

Column: 41598_2023_38681_MOESM1_ESM.pdf-439-FRMD8
Caption: statistically significant increase of Myc in normal compared to tumour tissue (Supplementary file, Fig. **S1**)  Supplementary Information
Genes (26): ADAMTS7 ADAR COL23A1 CTSS FAF2 FUT7 GBA1 HIVEP3 KLRB1 LMTK1 MASTL MT1A NME7 PASK PPP1R21 PXYLP1 RADX ROBO4 RUNX1 SEC24D SH3RF3 TBX21 TMEM121B UBE4B WDR19 ZFPM2

Column: 41598_2023_38681_MOESM1_ESM.pdf-439-DOK3
Caption: statistically significant increase of Myc in normal compared to tumour tissue (Supplementary file, Fig. **S1**)  Supplementary Information
Genes (26): ACAD11 APOBEC3D BRCA2 BZW1 CCR8 CD109 CWC22 CYSLTR1 EML3 F2RL3 FAM89A GALNT6 GFOD1 GFOD2 HDLBP IFT81 MIA3 MPI MYO9B NCK1 P2RY1 RPS27A SNX32 TRIM55 TXNDC5 WDFY4

Column: 41598_2023_38681_MOESM1_ESM.pdf-439-S100Z
Caption: statistically significant increase of Myc in normal compared to tumour tissue (Supplementary file, Fig. **S1**)  Supplementary Information
Genes (24): ADAM15 ARL17A CCDC47 CCP110 DOCK7 ERCC5 FSCN1 FXYD5 GNGT2 IL15RA ING1 KCTD17 LHFPL6 MLC1 MMP19 NFKBIZ NLRC3 PITPNC1 PSRC1 SDS SEC61A2 STAG1 TANC2 UTP11

Column: 41598_2023_38681_MOESM1_ESM.pdf-439-SDCBP
Caption: statistically significant increase of Myc in normal compared to tumour tissue (Supplementary file, Fig. **S1**)  Supplementary Information
Genes (24): APPBP2 CLTC CNST CSPG4 CTC1 DDR2 EIF2AK2 ENO2 FARSB IFT172 ITGB1BP2 NHEJ1 P4HA1 PLCB2 PLD2 POPDC2 PTEN RIN3 S1PR1 SELP TAF15 TM4SF1 TRIP10 VCL

Column: 41598_2023_38681_MOESM1_ESM.pdf-439-GLI3
Caption: statistically significant increase of Myc in normal compared to tumour tissue (Supplementary file, Fig. **S1**)  Supplementary Information
Genes (25): ABCA1 ACTA2 BST1 CARD16 CCL16 CHTOP EDA2R HAPLN3 IGFBP4 IQSEC3 JAK1 LASP1 LIPA OR51B6 ORC1 P4HB SCML4 SH3PXD2A SRP68 TAS2R40 TCF21 THBS3 TIAL1 TLR2 ZFP36L2

Column: 41598_2023_38681_MOESM1_ESM.pdf-439-DHX16
Caption: statistically significant increase of Myc in normal compared to tumour tissue (Supplementary file, Fig. **S1**)  Supplementary Information
Genes (24): ADAM8 AOC3 ARMC2 ATF3 CTSL GMIP HERC4 ISG20 ITK LGALS9 MXI1 NPL OAS2 PCGF6 PDE2A PLBD2 POGLUT1 RBMS2 RNPEP ROBO1 SERPINB2 TAF1A TCN2 TMC8

Column: 41598_2023_38681_MOESM1_ESM.pdf-439-ZNFX1
Caption: statistically significant increase of Myc in normal compared to tumour tissue (Supplementary file, Fig. **S1**)  Supplementary Information
Genes (24): ARL6IP6 BASP1 CCIN CDKAL1 CDON CXCR5 DARS1 DGKH FAM43A GPR21 IL7 NASP OLFML2A PLSCR3 RCC2 RRAD RTTN SLC10A6 SLC12A4 SRSF12 SSR1 SULF1 TCF4 XPR1

Column: 41598_2023_38681_MOESM1_ESM.pdf-439-NSMAF
Caption: statistically significant increase of Myc in normal compared to tumour tissue (Supplementary file, Fig. **S1**)  Supplementary Information
Genes (26): AQP9 CAPZB CD163L1 CFAP210 CHD1L CRKL DEF6 ECM2 FAM107A GNL2 GPSM3 HNRNPM LILRB3 MMP25 NREP P2RY14 PLA2R1 RGS1 SIGLEC14 SLC16A2 SLC16A6 SPIB SYNE3 TEX10 USP13 ZNF638

Column: 41598_2023_38681_MOESM1_ESM.pdf-439-CD84
Caption: statistically significant increase of Myc in normal compared to tumour tissue (Supplementary file, Fig. **S1**)  Supplementary Information
Genes (23): ARHGEF1 C20orf141 CBFA2T3 CD300A CLC DNTTIP2 FAR2 FAT4 GIMAP8 HAL LHX6 LYZ MGST1 MMS22L NFE2L3 NKIRAS2 PALD1 PCDHB16 PPBP PRR16 QSER1 ST7L ZBTB11

Column: 41598_2023_38681_MOESM1_ESM.pdf-439-HSPG2
Caption: statistically significant increase of Myc in normal compared to tumour tissue (Supplementary file, Fig. **S1**)  Supplementary Information
Genes (25): ANKRD53 AP2A1 ARHGAP42 ATAD2B CFHR4 DDI2 DDOST DDX20 DIAPH2 EPSTI1 GDI2 HAVCR2 HSPA5 ITGB2 KATNA1 LEPROT LRRK1 LTV1 NMI PON2 PTAFR SLCO1C1 SPAG9 VKORC1 WDR12

Column: 41598_2023_38681_MOESM1_ESM.pdf-439-TMEM131
Caption: statistically significant increase of Myc in normal compared to tumour tissue (Supplementary file, Fig. **S1**)  Supplementary Information
Genes (24): ADAM28 ANG ATOH1 BTBD10 CASS4 CLK1 DOK6 EIF4E2 EPRS1 FAP GJB2 HELZ2 HLA-E IFNGR1 MCM5 NSRP1 POLR3GL SLC41A2 SMG8 SNX33 SORBS3 SPATA32 STAT2 TIAM1

Column: 41598_2023_38681_MOESM1_ESM.pdf-440-HLA-DMB
Caption: statistically significant increase of Myc in normal compared to tumour tissue (Supplementary file, Fig. **S1**)  Supplementary Information
Genes (26): ABCC1 ACVRL1 ASPH C1orf115 CDH13 CLCF1 DGKD DYNC1LI2 ERMAP FRZB GEM GGNBP2 GTF2H1 HKDC1 INHBB IRF8 NUAK1 PDE1B PLCB1 SEC63 SERINC3 SYNCRIP TCP1 TIPRL TTC31 WDR54

Column: 41598_2023_38681_MOESM1_ESM.pdf-440-CDCA2
Caption: statistically significant increase of Myc in normal compared to tumour tissue (Supplementary file, Fig. **S1**)  Supplementary Information
Genes (24): AGO4 C2CD2 CHRM3 CLIC1 EPC2 ETF1 FMNL3 GPR180 LRRC70 LY6G5B NHLRC3 NOTCH1 PFKFB4 PLEKHO1 RIF1 SASH1 SASH3 SLC60A2 STAT1 TEK TGM2 TGM3 TPM1 TRIM22

Column: 41598_2023_38681_MOESM1_ESM.pdf-440-ZNF239
Caption: statistically significant increase of Myc in normal compared to tumour tissue (Supplementary file, Fig. **S1**)  Supplementary Information
Genes (25): ABCC3 ASNSD1 DDX18 FAIM2 FBLN2 GPX8 ITSN1 MAP3K7 NBAS NDST2 NUP107 NUP98 PLD1 RAPGEF5 RBBP4 RBBP9 SIPA1 SLC9B2 SMARCE1 SMURF2 STS SYNPO TENT5A TEX9 ZEB1

Column: 41598_2023_38681_MOESM1_ESM.pdf-440-GNB4
Caption: statistically significant increase of Myc in normal compared to tumour tissue (Supplementary file, Fig. **S1**)  Supplementary Information
Genes (25): ADCY4 CDCA7 CLEC5A CNPY4 CPED1 DOCK11 FBLN5 GJA4 GRM7 IL12RB1 KMT2E LILRA6 LTB4R2 MCFD2 ODF2L PTPRC QSOX2 RBM26 RBMS3 RHBDL2 RNASE3 SLC30A6 SLF2 SNAPC1 TP53

Column: 41598_2023_38681_MOESM1_ESM.pdf-440-GLB1L
Caption: statistically significant increase of Myc in normal compared to tumour tissue (Supplementary file, Fig. **S1**)  Supplementary Information
Genes (24): BMS1 CARD9 CDK18 CNTNAP1 CORO1A DOCK9 E2F6 FAM216A FXR1 IGFBP3 IL18RAP KLHL5 KLHL6 MAP4K1 MEIS2 MEX3B NOD2 PCDHGC5 PIAS3 PIK3R6 PITPNM2 TMCC1 TMEM234 TNFSF9

Column: 41598_2023_38681_MOESM1_ESM.pdf-440-GALNT2
Caption: statistically significant increase of Myc in normal compared to tumour tissue (Supplementary file, Fig. **S1**)  Supplementary Information
Genes (24): AGAP2 ALPK1 ANKLE2 ARAP3 ARHGAP42 ATM CCL3L1 CFP COL3A1 FCGR2C GALNT12 IFITM2 IFT52 KDM1B NUP188 PAAF1 PAK1IP1 PRDX4 RAB8B RARG S100A10 SYTL2 TAP2 THBS2

Column: 41598_2023_38681_MOESM1_ESM.pdf-440-HMX3
Caption: statistically significant increase of Myc in normal compared to tumour tissue (Supplementary file, Fig. **S1**)  Supplementary Information
Genes (22): AKAP12 ARHGAP20 CCNH CHFR DONSON FBXO28 FJX1 HTR2B ITGA8 MMRN2 PCDHGB7 PHF20 PNP POGZ POLG2 S1PR4 SIGLEC7 SLC7A1 TIPARP TUT7 WASF1 ZBED1

Column: 41598_2023_38681_MOESM1_ESM.pdf-440-TRAF3IP2
Caption: statistically significant increase of Myc in normal compared to tumour tissue (Supplementary file, Fig. **S1**)  Supplementary Information
Genes (21): ANAPC1 CD302 CPB2 CSTF2T DIPK2A DNAJC22 ITGAL KIF18A LRRC8C MILR1 NCSTN NOC3L OLR1 OR2W3 PARVG PGBD3 PRTN3 RFX8 SCN3A SLC35D2 TAGLN2

Column: 41598_2023_38681_MOESM1_ESM.pdf-440-HFE
Caption: statistically significant increase of Myc in normal compared to tumour tissue (Supplementary file, Fig. **S1**)  Supplementary Information
Genes (26): ADRA1B ARHGEF15 BID BRCA1 CD99 CIB4 CNTNAP3 COL5A1 ELOA EPHB4 GP5 HDAC2 HECTD2 HSP90B1 INO80D MATN1 MCM9 MORN1 NCF4 PRPF38B RALGDS RNASE10 SEC24C TM4SF18 USP34 VASP

Column: 41598_2023_38681_MOESM1_ESM.pdf-440-PROCR
Caption: statistically significant increase of Myc in normal compared to tumour tissue (Supplementary file, Fig. **S1**)  Supplementary Information
Genes (26): ALDOC ANKRD36 CIDEB DCTN1 FGD2 FIGN GALNT18 GART GIMAP1 LANCL1 METTL24 MYRF PCDHB10 PLIN2 PPP2R5D PRPF40A PRR5L SPICE1 STOX2 TBXAS1 TLR5 TM4SF4 TMEM18 TRIP13 TRIT1 TUBD1

Column: 41598_2023_38681_MOESM1_ESM.pdf-440-SLC28A1
Caption: statistically significant increase of Myc in normal compared to tumour tissue (Supplementary file, Fig. **S1**)  Supplementary Information
Genes (26): ABCC9 BICRAL BTAF1 CD40LG CDK19 CERKL EPHB1 FBXO5 FCRL1 GIPC3 GJA1 GTF2B HLA-DRB1 HNRNPA1L2 HNRNPK KIFC3 MCM10 METTL8 NDNF PRPF18 RASGRP3 S100B SLC22A16 SOX17 TMEM50A ZC3H11A

Column: 41598_2023_38681_MOESM1_ESM.pdf-441-AVPR1B
Caption: statistically significant increase of Myc in normal compared to tumour tissue (Supplementary file, Fig. **S1**)  Supplementary Information
Genes (25): ABI2 ADM ATP11C BTG1 CCL20 CLEC1A DDX21 EGR1 FAM131B GCA NFIL3 NOTCH4 NR2E1 PCGF1 PTP4A1 QKI SAMD3 SGO2 SLC1A3 SLC36A1 SLC5A1 SLC9A9 SMYD3 SPART ZC3H15

Column: 41598_2023_38681_MOESM1_ESM.pdf-441-CIRH1A
Caption: statistically significant increase of Myc in normal compared to tumour tissue (Supplementary file, Fig. **S1**)  Supplementary Information
Genes (24): ADGRL2 ATAD5 ATP11A CMTM5 DIPK2B DNAJC7 DZIP1 FAM78A FHIP1B HNRNPF MCL1 MIPOL1 MSC NIP7 NR3C1 PNRC1 POLR3A PTGER4 PUS7 RPL22 RPL7 SCN9A SPATA1 TIE1

Column: 41598_2023_38681_MOESM1_ESM.pdf-441-BMS1P4
Caption: statistically significant increase of Myc in normal compared to tumour tissue (Supplementary file, Fig. **S1**)  Supplementary Information
Genes (22): ANXA6 ARHGAP17 CARD8 CREB1 DNMT1 GLI2 H3-5 JUNB LPXN LUM MGAT4A NOCT RAP2B RHBDD1 RNF144B SIRPD TAF4B TMEM185B UGCG ZFP36 ZNF512 ZSWIM5

Column: 41598_2023_38681_MOESM1_ESM.pdf-441-CLEC18B
Caption: statistically significant increase of Myc in normal compared to tumour tissue (Supplementary file, Fig. **S1**)  Supplementary Information
Genes (22): ARRDC4 ATG12 CDK11A CYP11B1 DDX18 F9 FOLH1 GRIN2B HAS2 HLA-DPA1 IL1RAP LAYN LTB4R MAP7D1 MARCKS MYO3A NCF2 PCDHGA9 PPM1D SOCS3 WDR43 ZFP36L1

Column: 41598_2023_38681_MOESM1_ESM.pdf-441-GMCL1
Caption: statistically significant increase of Myc in normal compared to tumour tissue (Supplementary file, Fig. **S1**)  Supplementary Information
Genes (22): ADAMTS4 AKR1C3 BDNF BTF3L4 BTG2 CCR4 CFAP36 DHX40 EIF3E FHL5 GIMAP6 GLT1D1 GM2A IKBKE NUP35 PPRC1 SAMD15 SMC3 STEAP4 YRDC ZBTB25 ZWINT

Column: 41598_2023_38681_MOESM1_ESM.pdf-441-NDRG1
Caption: statistically significant increase of Myc in normal compared to tumour tissue (Supplementary file, Fig. **S1**)  Supplementary Information
Genes (23): C3orf70 CDC7 CPNE5 EDIL3 FGR IQGAP1 ITGA4 KLF6 MGAT3 NAMPT NUP98 PFKFB3 PLEKHA5 PRXL2C PTGDR SPATA6 SSBP2 STARD3 TAF5 TBCE TNFRSF25 TNKS2 XYLB

Column: 41598_2023_38681_MOESM1_ESM.pdf-441-DOCK5
Caption: statistically significant increase of Myc in normal compared to tumour tissue (Supplementary file, Fig. **S1**)  Supplementary Information
Genes (23): ACR ADGRD1 BEND4 CARMIL2 CDH24 ENC1 MCMBP NFYA NUCLEOLIN PODXL POLR1B PPFIBP1 RBMS1 RNF139 SIGLEC1 SNIP1 SPDL1 STX6 TAC4 TIMCC TRIM47 WARS2 ZMYM2

Column: 41598_2023_38681_MOESM1_ESM.pdf-441-GORAB
Caption: statistically significant increase of Myc in normal compared to tumour tissue (Supplementary file, Fig. **S1**)  Supplementary Information
Genes (22): ABCA12 ATP6V1B2 BAZ1A BCKDK CCL11 EREG GIMAP7 MC2R NUDT5 OLFML1 PARP15 PERM1 PNO1 PTPN22 RAB3D RIOK1 ROCK2 SLC2A14 SLC45A1 SYNE3 TBC1D32 TSPAN2

Column: 41598_2023_38681_MOESM1_ESM.pdf-441-SPTA1
Caption: statistically significant increase of Myc in normal compared to tumour tissue (Supplementary file, Fig. **S1**)  Supplementary Information
Genes (24): AGAP5 AJUBA ATF6 CEBPZ CLEC14A DUSP7 ELOVL5 FBN1 FOS FTSJ3 GABRP GTF2H4 HK1 HSD17B7 ILDR2 KHNYN PLK2 PRELID2 PSMD1 RAB31 RHOB SNAPC1 SPRTN TCAF2

Column: 41598_2023_38681_MOESM1_ESM.pdf-441-ZNF142
Caption: statistically significant increase of Myc in normal compared to tumour tissue (Supplementary file, Fig. **S1**)  Supplementary Information
Genes (21): ANXA2 C11orf21 CD34 DUSP1 EEF1B2 GPATCH11 HLA-DPB1 KIZ LY9 NFASC NUDCD1 OR2B11 PKNOX2 PRPS1 RGS19 SMNDC1 SPIDR THSD1 UPB1 VAT1 ZNF202

Column: 41598_2023_38681_MOESM1_ESM.pdf-441-EMID1
Caption: statistically significant increase of Myc in normal compared to tumour tissue (Supplementary file, Fig. **S1**)  Supplementary Information
Genes (24): ARHGAP19 ASNSD1 BLK BNIP3 C4A CDH5 CFDP1 CNPY3 DHH DNAJB4 HS2ST1 LDLRAD3 LILRB5 LRFN1 NFATC2 NOLC1 PLAU RTL6 SLC2A3 TEX10 THBD TNFSF14 TSHZ1 ZNF143

Column: 41598_2023_38681_MOESM1_ESM.pdf-442-STAT3
Caption: statistically significant increase of Myc in normal compared to tumour tissue (Supplementary file, Fig. **S1**)  Supplementary Information
Genes (22): AMMECR1L DPAGT1 EIF2S1 FASTKD2 GTPBP4 HES1 HSP90AB1 HSPA5 MAP4K4 NKX3-1 OLA1 PPBP RNF149 RPL7L1 SERPINE1 SIRT1 SLC39A6 TIMP4 TNFAIP3 URB2 UTP18 WDR12

Column: 41598_2023_38681_MOESM1_ESM.pdf-442-CALCR
Caption: statistically significant increase of Myc in normal compared to tumour tissue (Supplementary file, Fig. **S1**)  Supplementary Information
Genes (25): ADAM17 ATF3 BZW1 CCT4 CDC5L CXCL3 DERL1 ECD GINM1 HNRNPK IL7 NABP1 NT5E PLAC8 PM20D2 PRPF40A RPS12 SH3BP5 SLC25A32 UBA2 UTP25 WEE1 YWHAQ YY1 ZHX2

Column: 41598_2023_38681_MOESM1_ESM.pdf-442-PANX1
Caption: statistically significant increase of Myc in normal compared to tumour tissue (Supplementary file, Fig. **S1**)  Supplementary Information
Genes (22): ANKRD40 ARMC10 CA1 CHSY1 CNIH1 CREM CYRIA E2F5 ICAM1 IL1B MSANTD3 MSH6 MTHFD2 PTPN12 RPL10A RPS13 SLC43A3 TAF1D TASOR2 TCP11L1 TMEM237 XRCC5

Column: 41598_2023_38681_MOESM1_ESM.pdf-442-WDYHV1
Caption: statistically significant increase of Myc in normal compared to tumour tissue (Supplementary file, Fig. **S1**)  Supplementary Information
Genes (25): ABCC9 DARS1 DYNC1I2 FOXC2 GALC GEMIN4 H3-3B HEATR1 HNRNPC HNRNPR MTPAP NEMP2 NFKBIA NMD3 PABPC1 PRMT5 SLC35F5 SRSF12 STAG1 THBS1 TIAL1 TNFRSF10A TRIB1 TTC27 ZBTB2

Column: 41598_2023_38681_MOESM1_ESM.pdf-442-WTAP
Caption: statistically significant increase of Myc in normal compared to tumour tissue (Supplementary file, Fig. **S1**)  Supplementary Information
Genes (22): ABI2 AZIN1 B3GNT5 CEBPZ CWC22 EIF2S3 GPN1 HSPA14 KCNJ8 MORF4L2 NUP153 OSMR PAK1IP1 POLH RBM12 RBM15 RPL31 SERTAD1 SLC22A3 SLC35A1 SRSF7 TOMM20

Column: 41598_2023_38681_MOESM1_ESM.pdf-442-PATL1
Caption: statistically significant increase of Myc in normal compared to tumour tissue (Supplementary file, Fig. **S1**)  Supplementary Information
Genes (23): ACTL6A ADAMTS9 BTF3 CSRNP1 DDX50 EIF3H EIF4A1 EPC2 ERO1A EXOC6 FOSL2 GART GTPBP2 LONRF3 NCOA7 NFE2L2 POLR2D PPP1R3B RPS6KB1 SLC39A10 STC1 TGFA WDPCP

Column: 41598_2023_38681_MOESM1_ESM.pdf-442-C7orf68
Caption: statistically significant increase of Myc in normal compared to tumour tissue (Supplementary file, Fig. **S1**)  Supplementary Information
Genes (23): ANG APEX1 ARL5B ASAP1 ATP13A3 EMP1 GTF2H1 HMGN4 HNRNPA3 INTS13 KIN KLF10 LATS2 MMADHC MTERF4 ORM1 RND3 RPS3A UBXN4 UNC50 USP49 YWHAZ ZNHIT6

Column: 41598_2023_38681_MOESM1_ESM.pdf-442-GNA13
Caption: statistically significant increase of Myc in normal compared to tumour tissue (Supplementary file, Fig. **S1**)  Supplementary Information
Genes (23): ARID5B BCL6 CCL20 CEBPD CLDND1 EEF1AKMT3 FOSL1 HSD17B7 IFITM5 MALT1 MT1X NETO2 NXT1 P2RY14 PCDHGB2 PLSCR4 RBMXL1 S1PR3 SRSF3 SSRP1 TIMM9 TMEM209 TMEM39A

Column: 41598_2023_38681_MOESM1_ESM.pdf-442-PDIA6
Caption: statistically significant increase of Myc in normal compared to tumour tissue (Supplementary file, Fig. **S1**)  Supplementary Information
Genes (21): ATF2 CCT2 CD2AP DUSP11 EGR3 ETS1 ETS2 LDHAL6B MLLT10 NIFK NSMAF ORC2 PABPC3 PKNOX1 RBMX RPS6KA5 SLC16A2 SLC9B2 SLFN11 SYNCRIP TMEM67

Column: 41598_2023_38681_MOESM1_ESM.pdf-442-RNASE4
Caption: statistically significant increase of Myc in normal compared to tumour tissue (Supplementary file, Fig. **S1**)  Supplementary Information
Genes (22): ADAMTS1 EXT2 GDI2 GTF3C3 HBEGF MAD2L1BP METAP2 MID2 MTDH PDCD11 RBM7 SDE2 SEH1L SRGN SULT1B1 SUV39H2 TSLIG2 TSR1 TXLNG WDR75 ZNF318 ZNF830

Column: 41598_2023_38681_MOESM1_ESM.pdf-442-EIF4A3
Caption: statistically significant increase of Myc in normal compared to tumour tissue (Supplementary file, Fig. **S1**)  Supplementary Information
Genes (24): ABCE1 ABL2 AGO2 CCN1 CSE1L FARSB FHL2 GEM HPS3 MMRN1 NOP58 NUAK2 PGM3 PPP1R15B SDCBP SEPTIN12 SF3B1 SP3 SPRY1 TFPI TTC9C ZNF281 ZNF410 ZRANB3

Column: 41598_2023_38681_MOESM1_ESM.pdf-443-C10orf119
Caption: statistically significant increase of Myc in normal compared to tumour tissue (Supplementary file, Fig. **S1**)  Supplementary Information
Genes (26): ARL6IP6 CSGALNACT2 DGKD DUSP5 FUBP1 GPN1 INVS JMJD1C KHDRBS1 LDLRAD3 LURAP1L NSRP1 PCDH17 PNP POLR1B PPP3R1 PTPN12 SCN4B SMC3 SPRED2 SPRY1 TASP1 THUMPD2 WDPCP ZC3H15 ZNF146

Column: 41598_2023_38681_MOESM1_ESM.pdf-443-DUSP1
Caption: statistically significant increase of Myc in normal compared to tumour tissue (Supplementary file, Fig. **S1**)  Supplementary Information
Genes (25): ACLY ANKRD27 BMS1 BYSL CAMSAP1 CDKN1A CEP68 CRK EFNB2 EPC2 EXOSC2 HEATR5B LONRF3 LRRFIP1 OR56B4 PEAR1 PRPF38A SAMD8 SH2B3 SLC2A3 SLFN5 SP3 TGFA UPF2 ZNF143

Column: 41598_2023_38681_MOESM1_ESM.pdf-443-ELK3
Caption: statistically significant increase of Myc in normal compared to tumour tissue (Supplementary file, Fig. **S1**)  Supplementary Information
Genes (26): CNBP CREB1 DIAPH2 EPAS1 EPC1 ERLIN1 ETV3 GPATCH2 H3-3B HEATR1 HIVEP2 ITGB1 JOSD1 LATS2 MYO1B NOC3L NOL4L RAPGEF5 RGS9 SMC6 SPRED3 SRGAP2 TM4SF1 UTP25 ZEB1 ZNF343

Column: 41598_2023_38681_MOESM1_ESM.pdf-443-DDX21
Caption: statistically significant increase of Myc in normal compared to tumour tissue (Supplementary file, Fig. **S1**)  Supplementary Information
Genes (25): AGO2 ALS2 AMMECR1L CALCOCO2 CEP112 COIL CST11 DDX18 DOCK5 EBF3 FBXO11 GPATCH8 HERC4 ISG20L2 JMJD6 ORC2 PLEKHG1 SERINC3 SPEN SPRY2 TGFBR2 TMC7 TNFAIP1 WDR47 ZNF25

Column: 41598_2023_38681_MOESM1_ESM.pdf-443-NOLC1
Caption: statistically significant increase of Myc in normal compared to tumour tissue (Supplementary file, Fig. **S1**)  Supplementary Information
Genes (25): B3GALT1 CDC27 CLIC2 CSRNP1 DRC5 DYNC1I2 EEF1AKMT3 GARRE1 KCNE4 KLF7 MBD5 NAA25 RBMX RFX3 RIOK1 SLC2A14 SLC35G2 SMNDC1 SPATA32 STARD13 SWAP70 TCF23 TIAL1 TNFRSF10A USP31

Column: 41598_2023_38681_MOESM1_ESM.pdf-443-ZFP36
Caption: statistically significant increase of Myc in normal compared to tumour tissue (Supplementary file, Fig. **S1**)  Supplementary Information
Genes (25): ANO2 B3GNT5 CDKN2B CEBPZ DDX50 DEFB118 EIF4A3 FOXC2 GRB10 HAPSTR1 HBEGF LRRC42 MCFD2 NAB1 NDEL1 PCDHAC2 PRPF40A STAM TUBGCP3 UGCG URB2 VPS26A YEATS2 YME1L1 ZNF496

Column: 41598_2023_38681_MOESM1_ESM.pdf-443-TAF4B
Caption: statistically significant increase of Myc in normal compared to tumour tissue (Supplementary file, Fig. **S1**)  Supplementary Information
Genes (25): ACP7 APOLD1 CDNF CNST F2RL3 HNRNPDL HNRNPU IL1RAP MAPK3 METAP2 MFSD11 NR4A2 NUCLEOLIN OTUD3 OTUD4 PCSK5 PGM2L1 PRXL2C ROCK2 RPS6KA5 SEMA4C SERTAD2 SIRT1 TXLNG WWTR1

Column: 41598_2023_38681_MOESM1_ESM.pdf-443-ANKRD40
Caption: statistically significant increase of Myc in normal compared to tumour tissue (Supplementary file, Fig. **S1**)  Supplementary Information
Genes (26): ABI2 ADCY3 ASAP1 BHLHE40 CPSF6 DOCK9 GPR135 GRIK3 HNRNPF LIG3 MAPK8 NEK5 NOCT PGAP1 PIEZO2 RAB3GAP1 RNF19B RPS6KB1 RSL1D1 SOX7 SPAG9 SRP68 TARDBP THRAP3 USP13 ZRANB3

Column: 41598_2023_38681_MOESM1_ESM.pdf-443-PPRC1
Caption: statistically significant increase of Myc in normal compared to tumour tissue (Supplementary file, Fig. **S1**)  Supplementary Information
Genes (25): ADAM17 ASPH CREM CWC22 DCUN1D3 DDX42 DDX5 DHX33 DNTTIP2 EMP1 EPHA2 FOSB HNRNPK KLF10 LRIG2 NOTCH1 PHF3 PMS1 SMURF2 SOCS3 STAT3 UBA2 UTP18 ZFP36L1 ZNF462

Column: 41598_2023_38681_MOESM1_ESM.pdf-443-ARRDC3
Caption: statistically significant increase of Myc in normal compared to tumour tissue (Supplementary file, Fig. **S1**)  Supplementary Information
Genes (25): ABL2 AGTPBP1 ARHGAP29 BRSK2 CDK17 CHMP1B DDX3X ITPRIP LMNA MCTP1 MPP3 NPDC1 NRP1 RALB RUFY2 SEC14L1 SFN SHROOM4 SLCO2A1 SPRY4 STC1 TAF5L TTLL11 WAC ZNF584

Column: 41598_2023_38681_MOESM1_ESM.pdf-443-HNRNPA3
Caption: statistically significant increase of Myc in normal compared to tumour tissue (Supplementary file, Fig. **S1**)  Supplementary Information
Genes (21): CHD1 ECD ETS1 FAM110C GEMIN4 GTPBP4 HSPG2 IL7 KCTD20 MAFG MLLT10 NUP153 NUP98 PRDM10 PSMD11 PTP4A1 RPGR S1PR1 SDE2 WDFY1 ZCCHC2

Column: 41598_2023_38681_MOESM1_ESM.pdf-444-PELI1
Caption: statistically significant increase of Myc in normal compared to tumour tissue (Supplementary file, Fig. **S1**)  Supplementary Information
Genes (11): C18orf54 CCDC88A CNOT9 EIF4A1 EOGT FEZ2 FOXD2 HNRNPR OR2W3 PNO1 THBS1

Column: 41598_2023_38681_MOESM1_ESM.pdf-444-PPP2R2A
Caption: statistically significant increase of Myc in normal compared to tumour tissue (Supplementary file, Fig. **S1**)  Supplementary Information
Genes (13): ANKAR ANKMY1 CEP170 CLEC1A GABRB3 GMEB1 GPR4 HNRNPM ING1 PPP2R2C RIF1 VEZT WDR3

Column: 41598_2023_38681_MOESM1_ESM.pdf-444-BZW1
Caption: statistically significant increase of Myc in normal compared to tumour tissue (Supplementary file, Fig. **S1**)  Supplementary Information
Genes (12): B4GALNT1 DEPP1 FLT1 GJC1 JUN PEG10 PFKP PIK3C2B RASA2 SKIL TACR1 TANGO6

Column: 41598_2023_38681_MOESM1_ESM.pdf-444-CSDAP1
Caption: statistically significant increase of Myc in normal compared to tumour tissue (Supplementary file, Fig. **S1**)  Supplementary Information
Genes (12): ADM AKT3 CHML HES1 HOXD10 MYADM PITPNC1 RBMS3 RGS5 SNRK UBE2Z USP36

Column: 41598_2023_38681_MOESM1_ESM.pdf-444-IL4R
Caption: statistically significant increase of Myc in normal compared to tumour tissue (Supplementary file, Fig. **S1**)  Supplementary Information
Genes (12): ADAM15 AP3M1 CDC73 DDIT4 EGR1 FBXO48 GDAP1 IL6R MOBP PHOSPHO2 SFR1 ZNHIT6
